Paper: PMC12094957 (part 1 of 3)
Source: Rummagene, which extracts columns of genes from supplementary tables. Genes are given as human symbols even where the study used another organism, and not in the table's order.

Column: fimmu-16-1542524.nxml-Table_1-gene2
Genes (6): AQP1, TAGLN, COL1A2, THBS2, EPHA3, S100A4

Column: Table1.xlsx-PCD_genes-IKBKB
Genes (13): ABL1, ABCC1, ABCA1, ABCB1, ABCB6, PGAM5, ANKRD13C, ABO, SLC7A11, AAAS, ACOD1, ELANE, ACP5

Column: Table1.xlsx-PCD_genes-NFKB1
Genes (16): KEAP1, ARSB, ABL2, ATG5, ACSM3, AKT1, ACE, ANKRD9, ADAM17, ABCC1, MMP1, DECR1, ABCB1, ACKR3, BCL2, ACADM

Column: Table1.xlsx-PCD_genes-CA9
Genes (16): BCL2L1, MPO, AMH, ADSL, ABCC2, AGFG1, ABHD6, AIFM1, ADM, APP, INF2, ATG7, ATP6V0C, APEX1, AGER, ADAM10

Column: Table1.xlsx-PCD_genes-CHUK
Genes (16): AIRE, AHCY, ABL1, ATM, BMF, APP, CD68, ADAM17, BECN1, ACCS, ATF2, CD2AP, AHR, CAMP, AKT1, ARF1

Column: Table1.xlsx-PCD_genes-IKBKG
Genes (15): ATOX1, ARNT, PDLIM1, CDC42, ATR, ADAM17, ACE2, ANXA1, PADI4, BRMS1, CLTA, ATM, AHI1, B2M, ATF2

Column: Table1.xlsx-PCD_genes-RELA
Genes (12): ACP5, ACTN4, BRCA2, AGFG1, AHR, CDH1, ATP6V0C, CAV1, ARNT, ATP7A, CTSB, BCL2

Column: Table1.xlsx-PCD_genes-NFKB1A
Genes (14): AHI1, CHEK2, BID, ACSS2, BCL2, CTNNA1, AKR1C1, BRD2, MYH9, CTSC, SLC8A1, ATP7B, ARPC1B, BCL2L1

Column: Table1.xlsx-PCD_genes-Unnamed_9
Genes (15): CALR, ANXA1, CRYBA1, AKAP13, CASP8, MYH10, BRAF, BID, CYBB, CTSF, ADAM17, BCL2L1, CCDC22, BCL6, MIA

Column: Table1.xlsx-PCD_genes-Unnamed_10
Genes (15): COX19, BRCA1, CASP1, BTK, BTG3, AKT1, AP5Z1, CTSK, DAPK2, CCK, MYH14, IQGAP1, CDC42, BMP2, ADGRL4

Column: Table1.xlsx-PCD_genes-Unnamed_11
Genes (14): CDV3, CCL28, CTSL, DECR1, CASP3, ADIPOQ, E2F1, MT2A, BMPR2, BRCA2, FLNA, CAD, ANXA1, APC

Column: Table1.xlsx-PCD_genes-Unnamed_12
Genes (15): CCN2, FLNB, EIF2AK1, GALNS, CRX, ADM, IKBKG, AOC3, C5, APEX2, CASP3, CKB, BRD4, RHOA, PRND

Column: Table1.xlsx-PCD_genes-Unnamed_13
Genes (15): CD74, APC, CASP1, CST7, CSNK2A2, ITGA5, APOL1, PRNP, TLN1, ADSL, GLA, CCR2, F3, RNF146, CASP6

Column: Table1.xlsx-PCD_genes-Unnamed_14
Genes (14): CD53, SCO1, GLB1, ITGB1, CDKN2A, CTSK, CASP8, APP, FLVCR1, CTSB, APEX1, MYL6, CASP3, AHR

Column: Table1.xlsx-PCD_genes-Unnamed_15
Genes (15): DAPK3, FXN, APEX2, CASP6, SCO2, CD69, ARIH1, CAV1, CPAP, CTSK, GUSB, MAP3K7, RUBCN, AHSG, ACTB

Column: Table1.xlsx-PCD_genes-Unnamed_16
Genes (15): CD86, CASP8, HGS, SLC31A1, UVRAG, MCL1, CYP1A2, CHUK, CXCL12, AICDA, GCLC, DSTN, ARPC1B, APP, EEF1A2

Column: Table1.xlsx-PCD_genes-Unnamed_17
Genes (14): AKR1C1, GZMB, IGF2R, CAPZB, ASIP, SLC31A2, MYBBP1A, CCL27, CREB1, EGFR, ERN1, DDIT3, ATF2, CD8A

Column: Table1.xlsx-PCD_genes-Unnamed_18
Genes (13): CXCL8, ASXL1, AOC1, NOTCH1, EPHA2, CDC42, ATF4, HAMP, GFAP, CXCL2, KIT, EBP, AKT1

Column: Table1.xlsx-PCD_genes-Unnamed_19
Genes (13): ATF2, HIF1A, AQP1, NTRK2, LAMP3, AKT1S1, ATP12A, GIGYF2, CHUK, CYCS, ELANE, HGF, CXCR4

Column: Table1.xlsx-PCD_genes-Unnamed_20
Genes (13): COMP, HIF1A, EGF, ANGPT2, LAT, PDK4, HMOX1, ATP1A3, ATM, CYBB, ERAP1, AQP2, GML

Column: Table1.xlsx-PCD_genes-Unnamed_21
Genes (12): ATR, CYCS, HMOX2, MAP6, EGFR, HMGB1, BACE1, ANGPTL2, ATP4A, ERN1, PIK3CA, HMGA2

Column: Table1.xlsx-PCD_genes-Unnamed_22
Genes (13): KDR, PTK2, GALT, BCL2, FAS, DUSP5, HMGB1, BECN1, HNRNPC, ATR, EPHB2, ANGPTL4, MCOLN1

Column: Table1.xlsx-PCD_genes-Unnamed_23
Genes (13): HMOX1, NAPSA, EBI3, EZR, PTRH2, FASLG, ANPEP, LCN2, CYP1A1, GLB1, BCL2L1, BCL2, HSPB1

Column: Table1.xlsx-PCD_genes-Unnamed_24
Genes (13): HTRA2, DAXX, HNRNPK, BID, FAIM2, NEU1, BCL2L1, ANXA1, GLP1R, EGFR, FASN, SIK1, LTF

Column: Table1.xlsx-PCD_genes-Unnamed_25
Genes (13): ANXA13, GZMB, NPC1, FAS, HSF1, IFNA1, HTRA2, BCS1L, ENTPD1, MAPK8, SNAI2, HAMP, BMP2

Column: Table1.xlsx-PCD_genes-Unnamed_26
Genes (13): KAT5, BRCA1, ERBB2, HK1, HSPB1, NPC2, FASLG, MAP1LC3A, SRC, AOX1, IFNA2, BDNF, MT2A

Column: Table1.xlsx-PCD_genes-Unnamed_27
Genes (11): BRCA2, P2RX7, MT1A, APP, STK11, KDM1A, FGF2, BMP2, IFNG, HSPD1, FASN

Column: Table1.xlsx-PCD_genes-Unnamed_28
Genes (13): FN1, PCSK9, TFDP1, BRD4, IL6, IKBKG, PMAIP1, MAPK14, BRAF, ARIH1, FOS, IL10RB, MT1B

Column: Table1.xlsx-PCD_genes-Unnamed_29
Genes (12): TLE1, HSPB1, INSIG1, INS, PIK3CD, MAPKAPK2, BTG3, BMAL1, IL1A, FOLH1, BRAP, PRKN

Column: Table1.xlsx-PCD_genes-Unnamed_30
Genes (13): MCL1, KAT8, IL1B, BRD2, ISG15, S100A8, IKBKG, MT1E, ARPP21, FOXP3, TSC2, PIK3CG, CADM1

Column: Table1.xlsx-PCD_genes-Unnamed_31
Genes (12): CALD1, IL1A, S100A9, MDM2, JUN, BRD4, MT1F, ARSB, IL1R1, FRZB, PLA2G15, KDR

Column: Table1.xlsx-PCD_genes-Unnamed_32
Genes (12): IL3RA, JUN, ASL, LCN2, MGMT, CADM1, GBP1, SGSH, MT1G, CASP3, SLC11A1, LAMP3

Column: Table1.xlsx-PCD_genes-Unnamed_33
Genes (12): GCLC, SLC11A1, SLC11A2, CCDC88A, MT1H, LEP, ASPRV1, MUC1, CALD1, KDR, MAOA, MAP2K7

Column: Table1.xlsx-PCD_genes-Unnamed_34
Genes (12): MAPK1, ASPSCR1, CD28, MT1HL1, SLC11A2, GOLPH3, SOD1, MAPKAPK2, NBN, MAPK3, KRAS, CCL2

Column: Table1.xlsx-PCD_genes-Unnamed_35
Genes (12): MAX, MT1M, HAVCR2, SLURP1, SRI, ATP6AP2, KRT18, MAPK8, MAPK14, CD2AP, NPM1, CCN2

Column: Table1.xlsx-PCD_genes-Unnamed_36
Genes (12): MAPK1, TF, ATP6V0C, SMPD1, MEFV, CDC42, HGF, MAPK3, PARP1, MCL1, MT1X, CCR1

Column: Table1.xlsx-PCD_genes-Unnamed_37
Genes (12): MAPK8, PLK3, HK1, CDCA7L, VPS51, MPO, MET, MAPK14, MT3, TFDP1, B3GALNT1, CD40

Column: Table1.xlsx-PCD_genes-Unnamed_38
Genes (11): CDX2, MTOR, MAPKAPK2, PMAIP1, BCAR3, CD47, TFRC, CDK4, MS4A1, MAPK3, MT4

Column: Table1.xlsx-PCD_genes-Unnamed_39
Genes (11): MAX, CHGA, CDK7, CDC42, NLRP6, NFE2L2, POLD1, MT2A, TP53, MAPKAPK2, BCL10

Column: Table1.xlsx-PCD_genes-Unnamed_40
Genes (10): MDM2, MXD1, MYD88, BCL2, PYCARD, SNCA, HSPA8, NPC1, CDK9, TP63

Column: Table1.xlsx-PCD_genes-Unnamed_41
Genes (12): BCL6, COMMD1, HMGB1, MYLIP, PIK3CB, TSPO, MET, S100A9, CDKN3, NFKB1, SH3GL2, CDKN2A

Column: Table1.xlsx-PCD_genes-Unnamed_42
Genes (12): YWHAE, SIRT1, CPAP, NOCT, NFKBIA, PIKFYVE, HDAC6, CDKN3, CUTC, NFKB1, BCR, HNRNPC

Column: Table1.xlsx-PCD_genes-Unnamed_43
Genes (12): TFAP4, CPAP, CHUK, NGF, YWHAQ, CORO1A, PRKAA1, BCS1L, XIAP, OSTF1, NFKB2, HSPB8

Column: Table1.xlsx-PCD_genes-Unnamed_44
Genes (12): PRKAA2, NFKBIA, BID, STEAP2, IFNGR2, VAMP8, CEP250, MYC, TFDP1, NOS3, CKLF, PDXK

Column: Table1.xlsx-PCD_genes-Unnamed_45
Genes (12): BLNK, COL4A2, CFD, PAK1, ADRB2, IGF1, TFDP2, STEAP3, PRKN, SLC39A6, PLEKHM1, NTRK1

Column: Table1.xlsx-PCD_genes-Unnamed_46
Genes (11): PNO1, BMP2K, TNF, STEAP4, BAX, COMT, RIMS2, PARP1, RAB7A, IGFBP3, CFH

Column: Table1.xlsx-PCD_genes-Unnamed_47
Genes (11): RASGRP1, RUBCN, PIK3CA, CPE, IL10RB, PPIA, SLC11A2, CIITA, ATP7A, TNFRSF1A, BMPER

Column: Table1.xlsx-PCD_genes-Unnamed_48
Genes (11): COX17, IL16, ARRB1, CREB1, PIK3CB, SIRT1, PSPH, CIT, DCN, TP53, BMPR2

Column: Table1.xlsx-PCD_genes-Unnamed_49
Genes (11): MMUT, AP1S3, SIRT2, BTG3, CSF2, PTCRA, IL18, PIK3CD, CP, CSNK2A1, TP63

Column: Table1.xlsx-PCD_genes-Unnamed_50
Genes (12): ARF1, ZBTB32, SLTM, IL18R1, CSNK2A1, SFXN1, RNASE2, CSNK2A2, FKBP4, BTK, PIK3CG, PRKCB

Column: Table1.xlsx-PCD_genes-Unnamed_51
Genes (12): CSNK2A2, PLA1A, HEPH, CTNNB1, BNIP3, PSEN1, MYC, BZW1, ARSA, IL1R1, SNCA, SKAP2

Column: Table1.xlsx-PCD_genes-Unnamed_52
Genes (12): C1S, PLA2G1B, IL23A, SOS1, ATRX, RAF1, CTNNB1, ATP7B, HEPHL1, CWC15, CTSD, SLC11A1

Column: Table1.xlsx-PCD_genes-Unnamed_53
Genes (12): YWHAZ, PLA2G2A, SNRPE, IL33, RASA1, CTSS, CCND1, SREBF2, MMGT1, C3, DAPK3, CTSC

Column: Table1.xlsx-PCD_genes-Unnamed_54
Genes (12): IL4, PARK7, DNMT3A, SRR, E2F1, IDUA, CTSL, C5, PLA2G2D, TAB2, AURKA, RB1

Column: Table1.xlsx-PCD_genes-Unnamed_55
Genes (12): FADD, PLA2G4A, DR1, GCLM, LAPTM4B, TBC1D8, C5AR1, TLR8, IL6, RELA, CUX1, UBB

Column: Table1.xlsx-PCD_genes-Unnamed_56
Genes (12): SOX4, PLA2G5, HYAL2, TP53INP2, FAS, NEDD4, RIPK1, ITGAL, TBXA2R, C8G, CXCL2, DSP

Column: Table1.xlsx-PCD_genes-Unnamed_57
Genes (12): TPCN2, TFRC, DUSP4, CA1, CXCL3, SMAD4, FASLG, RNASE1, SNAI2, PRICKLE1, LCN2, PLA2G6

Column: Table1.xlsx-PCD_genes-Unnamed_58
Genes (12): MLKL, CADM1, EBI3, LDHD, CP, RPS6KA1, PRF1, PIK3R1, TNFRSF25, TRIM21, CXCL8, ASAH1

Column: Table1.xlsx-PCD_genes-Unnamed_59
Genes (12): TRIB3, LRBA, ECD, RPS6KB1, PRKCB, TSPO, BAD, CDKN1B, CYCS, CALD1, CD63, RIPK1

Column: Table1.xlsx-PCD_genes-Unnamed_60
Genes (12): VWF, EDN1, USP13, BBC3, PSMB5, SHC1, LRP1, FUCA1, CAPG, CHEK1, RIPK3, DAAM1

Column: Table1.xlsx-PCD_genes-Unnamed_61
Genes (12): PSMB7, EDN3, SLTM, ZBTB17, SORT1, CDKN1C, DDIT3, FOXM1, XIAP, TLR3, CASP6, LZTFL1

Column: Table1.xlsx-PCD_genes-Unnamed_62
Genes (12): MARK3, TNF, EGF, SMPD1, PSMD1, HOOK1, UVRAG, ARF1, CASP8, PLK1, RET, DHODH

Column: Table1.xlsx-PCD_genes-Unnamed_63
Genes (12): CAST, RNASE3, SP1, MET, TSG101, FDX1, SRC, DNMT3B, PSMD2, BAX, STK11, EGFR

Column: Table1.xlsx-PCD_genes-Unnamed_64
Genes (12): EIF4EBP1, PSMD8, DUSP5, CAT, MOK, UBE2Z, STAT1, XRCC2, LIAS, TSC1, CDKN1A, TP73

Column: Table1.xlsx-PCD_genes-Unnamed_65
Genes (12): SMAD3, SYK, CHEK2, LIPT1, MSX2, ABCG2, CAV1, EMP1, DYRK3, USE1, PSME3, UCHL1

Column: Table1.xlsx-PCD_genes-Unnamed_66
Genes (12): DLD, CCK, PTGS2, TAB1, PCBP4, MYD88, EBP, NR4A3, ERCC2, FBXW7, PLK1, ANXA6

Column: Table1.xlsx-PCD_genes-Unnamed_67
Genes (12): CCL2, EZH2, FGFR1, RAF1, DLAT, EDN1, NGF, CTSE, TAB2, U2AF1, BOK, BCAP31

Column: Table1.xlsx-PCD_genes-Unnamed_68
Genes (12): AGA, NLRP3, EIF2AK3, RELA, BAX, CCL21, FAP, TGFB1, BNIP3L, PDHA1, CBX8, DAPK1

Column: Table1.xlsx-PCD_genes-Unnamed_69
Genes (12): EPHA2, CCAR2, RIPK1, IFNA17, EPAS1, CCL27, PDHB, CLTB, TNF, OSBP, FGF2, MYB

Column: Table1.xlsx-PCD_genes-Unnamed_70
Genes (12): CTSZ, FTH1, FRZB, TNFAIP3, CD44, ERBB2, PDE4DIP, ATG7, CASP4, CCL7, MTF1, RNASE1

Column: Table1.xlsx-PCD_genes-Unnamed_71
Genes (11): GADD45B, CD44, NGFR, MLH1, CCN2, LGMN, RPS6KB1, GLS, DCN, TNFRSF1A, PPA1

Column: Table1.xlsx-PCD_genes-Unnamed_72
Genes (12): CCRL2, GDF15, SERPINF2, PRKAB1, EMP2, CYP2E1, TNFRSF25, CDKN2A, EZH2, NAGLU, MSH2, NOL3

Column: Table1.xlsx-PCD_genes-Unnamed_73
Genes (12): CD19, GSN, GEN1, FGF23, GCSH, USP28, PTH, SP1, PSAP, RACK1, TNFRSF6B, EZR

Column: Table1.xlsx-PCD_genes-Unnamed_74
Genes (11): TNFSF10, CD2, STOML2, SLC22A17, RAB9A, NME5, MSH6, HDAC6, TXNDC5, F2R, GIGYF2

Column: Table1.xlsx-PCD_genes-Unnamed_75
Genes (11): TP53, GML, TFDP1, PCNA, RARA, CD27, CD81, FAS, IFNA13, SLC9A1, ABCA5

Column: Table1.xlsx-PCD_genes-Unnamed_76
Genes (11): FASN, CD274, NQO1, KAT2A, TGFB1, TXN, CDK2, GOT1, GATA2, RBM5, TMPRSS6

Column: Table1.xlsx-PCD_genes-Unnamed_77
Genes (11): FIS1, MIF, TNF, PTPN13, BNIP3, RELB, LYN, FASTK, LGALS9, GPNMB, CD28

Column: Table1.xlsx-PCD_genes-Unnamed_78
Genes (11): CD2AP, ALOX12, RAB12, MYC, TNFRSF1A, UBQLN2, PLK2, FBN1, RHOD, GRK6, CAPZB

Column: Table1.xlsx-PCD_genes-Unnamed_79
Genes (11): CD38, EPHB4, NUPR1, EIF2AK2, BNIP3, GSK3B, RPS6KB1, FDXR, TNFSF10, RAB14, DAXX

Column: Table1.xlsx-PCD_genes-Unnamed_80
Genes (11): RHOB, RNASE3, TP53, ERCC4, S1PR1, HDAC2, CD4, GDNF, TPT1, MAP1LC3B, FGF2

Column: Table1.xlsx-PCD_genes-Unnamed_81
Genes (11): HGF, SYT7, VEGFA, CD40, HRAS, ANTXR1, PIK3R3, FN1, PLK2, SAA1, LRRK2

Column: Table1.xlsx-PCD_genes-Unnamed_82
Genes (11): PIK3R1, DYNLL1, MRE11, HIF1A, CD40LG, CDK5R1, FOS, VIM, RAB27A, VPS52, SCD

Column: Table1.xlsx-PCD_genes-Unnamed_83
Genes (10): EEF1A1, TCF3, CCNB1, S100A13, PTK2, SGPL1, GAK, CD46, TP53BP2, ZFYVE9

Column: Table1.xlsx-PCD_genes-Unnamed_84
Genes (11): CD47, CP, CDK1, HMGA2, ECHS1, CREBBP, SIRT5, GBP1, LEFTY1, SLC17A5, GAPDH

Column: Table1.xlsx-PCD_genes-Unnamed_85
Genes (11): CD48, TOP2A, SLC11A1, PCCA, TGFB2, RPS6KA2, AP1G1, HMGCR, MYC, GCLC, E2F1

Column: Table1.xlsx-PCD_genes-Unnamed_86
Genes (11): CDC27, HNF4A, SLC6A1, RNASE3, BAX, CTSH, SFN, GDF15, CD69, FANCI, ADRB2

Column: Table1.xlsx-PCD_genes-Unnamed_87
Genes (11): EP300, RNH1, GLB1, CD74, HYAL1, HSP90AA1, FBXO5, SLTM, BCL2L11, AIMP2, HDAC3

Column: Table1.xlsx-PCD_genes-Unnamed_88
Genes (11): HSPB8, GNAS, GTSE1, FBXL5, ANXA3, SOD1, CEBPA, LAMP1, RAB7A, CD8A, SMAD2

Column: Table1.xlsx-PCD_genes-Unnamed_89
Genes (11): GOLGB1, VAMP7, SOS1, RIPK2, IDO1, DEDD, ARR3, HRAS, CDC42, GDF2, BCL2A1

Column: Table1.xlsx-PCD_genes-Unnamed_90
Genes (11): HFE, BRCC3, ATG5, ELK1, BAD, SOX9, CDH1, IFIT1, GOLPH3, PIK3R1, SH3BP4

Column: Table1.xlsx-PCD_genes-Unnamed_91
Genes (11): GSN, EP300, ATG5, DCTN4, PPP2R1A, IFIT2, CD164, STAT1, CDK4, MELTF, GPNMB

Column: Table1.xlsx-PCD_genes-Unnamed_92
Genes (11): BECN1, GSK3B, LMNA, IGF1, RFC3, MT3, STAT3, CDK9, INHBA, DOCK1, LIPA

Column: Table1.xlsx-PCD_genes-Unnamed_93
Genes (11): NAIF1, IL1A, CEL, STAT5B, LAMP2, BNIP3L, GTF2B, ELOVL5, NUMA1, RPA1, PTK2

Column: Table1.xlsx-PCD_genes-Unnamed_94
Genes (10): SMAD3, CAPN1, H2AX, HOOK2, TNFRSF1B, NEO1, SYK, CFI, TGFBR1, IL1B

Column: Table1.xlsx-PCD_genes-Unnamed_95
Genes (11): CGA, HNRNPM, MAP3K1, IL6, TBCA, BAD, HGF, DAP, LAMTOR5, PRNP, CREBBP

Column: Table1.xlsx-PCD_genes-Unnamed_96
Genes (11): INS, HGFAC, RNF128, TFDP2, NCOA3, BAK1, CHPT1, ACTG1, SCO2, IKBKE, DAPK2

Column: Table1.xlsx-PCD_genes-Unnamed_97
Genes (11): DNM1L, TGFB2, CASP9, IVNS1ABP, TLE1, INF2, HHEX, CHUK, CYLD, SLC25A37, AP4B1

Column: Table1.xlsx-PCD_genes-Unnamed_98
Genes (10): CISH, KIF22, TLR4, JTB, MAP3K7, FOXO1, BCL3, BAX, TGM2, ATP6V0D1

Column: Table1.xlsx-PCD_genes-Unnamed_99
Genes (10): COMMD1, KDM5B, LGALS1, UGCG, GALC, FZD5, CMA1, RALBP1, BTG2, CASP4

Column: Table1.xlsx-PCD_genes-Unnamed_100
Genes (10): USP9X, GABARAPL1, TGFBRAP1, CUL1, KRAS, DFFB, FTL, LGALS8, CMAS, CDC25C

Column: Table1.xlsx-PCD_genes-Unnamed_101
Genes (10): LNPK, VCAM1, DCN, NOTCH2, HMOX1, PIK3R3, CNOT9, CMIP, MICU1, SRPX

Column: Table1.xlsx-PCD_genes-Unnamed_102
Genes (11): VIM, ABCA2, THEM4, MAPK13, PCGF2, FOXO3, GSN, HMOX2, COL11A2, LEPR, MAX

Column: Table1.xlsx-PCD_genes-Unnamed_103
Genes (11): TMC8, HNF1B, MCIDAS, TPX2, PEA15, COL4A2, WNT5A, LZTS1, M6PR, LMNA, GADD45A

Column: Table1.xlsx-PCD_genes-Unnamed_104
Genes (11): NFATC1, EP300, BTBD9, MTDH, COL4A5, HNRNPC, XCL1, MDM4, MDM2, PSIP1, CLTC

Column: Table1.xlsx-PCD_genes-Unnamed_105
Genes (11): HSP90AA1, RECQL, HJV, MET, NUMA1, CTSG, MTMR3, CPB2, MMP7, ETS1, PML

Column: Table1.xlsx-PCD_genes-Unnamed_106
Genes (11): LCK, BIRC2, CIB2, PRMT1, SENP2, MKI67, HSPB1, NEDD4, CPE, AP1M2, THBS1

Column: Table1.xlsx-PCD_genes-Unnamed_107
Genes (11): NOD1, TGFBR1, TMPRSS6, DAXX, BIRC3, HSPD1, ACADL, MNAT1, SMC1A, CPOX, CLN3

Column: Table1.xlsx-PCD_genes-Unnamed_108
Genes (11): TP73, ICAM1, ACD, PSMB9, MNT, TNFRSF1B, ATRX, SLC30A7, TMSB15A, PTPN22, CPQ

Column: Table1.xlsx-PCD_genes-Unnamed_109
Genes (11): SPNS1, WARS2, MAP3K1, MUC1, WNT1, YWHAG, CHGB, RAB1B, MAP2K1, CR2, IGF1R

Column: Table1.xlsx-PCD_genes-Unnamed_110
Genes (11): ID3, BMF, CREM, IGFBP3, FGFR4, ANKRD1, AP1S2, WEE1, MAPK7, MYCBP2, RAB5A

Column: Table1.xlsx-PCD_genes-Unnamed_111
Genes (11): DNM2, PRKCA, SLC6A2, SQSTM1, NBN, CRIP2, BABAM1, IKBKG, TGFBR2, WNK1, BMP6

Column: Table1.xlsx-PCD_genes-Unnamed_112
Genes (11): CCND1, NRAS, WWC1, CRISPLD2, RPS6KA2, EYA2, PPT1, NBPF10, BABAM2, IL15, TBK1

Column: Table1.xlsx-PCD_genes-Unnamed_113
Genes (11): TFEB, RPS6KA3, NCAPG2, CRTAP, EEF1A1, SCARB2, IL18, XRCC4, TPM1, BCL2L12, MOAP1

Column: Table1.xlsx-PCD_genes-Unnamed_114
Genes (11): CRYGC, IL1A, BAK1, HOOK3, ID4, SCARA5, CLU, NFE2L2, HRAS, TRIM13, DMBT1

Column: Table1.xlsx-PCD_genes-Unnamed_115
Genes (11): CASP9, VPS53, BAP1, IL6, DDX5, ULK1, SLC39A5, LSR, NFIA, ACTR2, CSF2

Column: Table1.xlsx-PCD_genes-Unnamed_116
Genes (11): CSNK2A1, IL6R, VDAC1, CREBBP, AURKB, DYRK2, LAT2, NINL, NMT1, PSMA4, DIABLO

Column: Table1.xlsx-PCD_genes-Unnamed_117
Genes (11): XBP1, ALOX12, IL6ST, XIAP, NLRP2, EIF4E, PSME1, CCL14, CSNK2A2, EYA3, CAMK2A

Column: Table1.xlsx-PCD_genes-Unnamed_118
Genes (11): SRC, CTF1, DAB2, MLLT11, ARG2, FLCN, NOS1, RAB20, RHOA, IL9, FOXO4

Column: Table1.xlsx-PCD_genes-Unnamed_119
Genes (11): CDK11B, TRIM65, RTL10, DFFB, MYB, CTLA4, IP6K1, SLC7A8, BCAT2, H2AX, NPAT

Column: Table1.xlsx-PCD_genes-Unnamed_120
Genes (11): PSMD12, NPM1, PPP1R13B, ABCB9, KCNH4, CTTN, CTSC, HIC1, BTG1, ATP7A, IP6K2

Column: Table1.xlsx-PCD_genes-Unnamed_121
Genes (11): IRF1, NR3C1, CDK5, PIK3R3, CCL15, PSG2, SLC39A10, DNASE2, IKBKE, MAP2K5, CTSF

Column: Table1.xlsx-PCD_genes-Unnamed_122
Genes (11): IFT88, STEAP3, RNF2, LAMTOR1, NUP35, MAPK13, CUX1, IRF7, MAP3K11, GADD45G, ING2

Column: Table1.xlsx-PCD_genes-Unnamed_123
Genes (11): HOOK1, IRF9, TOP2A, RNF8, MAP3K2, RASIP1, RORA, NUSAP1, DYNLL2, TMEM106B, CX3CL1

Column: Table1.xlsx-PCD_genes-Unnamed_124
Genes (11): ISG15, RHAG, EP300, PAFAH1B1, HSPA9, CTSV, SFRP2, CXCL10, MAPK8IP2, BMP1, TLR6

Column: Table1.xlsx-PCD_genes-Unnamed_125
Genes (10): MAPK9, PAK1, ITGA5, WWOX, SNAI1, ATG14, CDH6, SMAD4, STEAP1, CXCR6

Column: Table1.xlsx-PCD_genes-Unnamed_126
Genes (11): BIRC2, FUT4, MICA, PANK2, UBE2B, MKNK1, ITGAL, VPS33B, LRRK2, YWHAH, CYGB

Column: Table1.xlsx-PCD_genes-Unnamed_127
Genes (11): TRAK1, BIRC3, NR0B2, PDGFB, PCNA, UIMC1, ITGB3, SLC39A4, MMRN1, CYP11A1, PDK1

Column: Table1.xlsx-PCD_genes-Unnamed_128
Genes (11): PDPK1, DDIT4, MR1, ARSG, PHB2, CYP1A2, PFN1, IVD, MAP2K1, HADHA, EGR1

Column: Table1.xlsx-PCD_genes-Unnamed_129
Genes (11): PIK3CD, HADHB, RAC1, PRKCA, CYP4F3, VPS39, POLD2, SNX5, REG3A, IVNS1ABP, PRLR

Column: Table1.xlsx-PCD_genes-Unnamed_130
Genes (11): PLAU, RBX1, AKT3, ACTN4, TPCN1, RPL29, CYTIP, JAG1, ATOX1, HEXB, RACK1

Column: Table1.xlsx-PCD_genes-Unnamed_131
Genes (11): TCF7L1, IMMT, SQSTM1, LIMK1, DBNL, PRKDC, VCP, PLK3, JUN, CCNH, CHMP5

Column: Table1.xlsx-PCD_genes-Unnamed_132
Genes (11): RBP4, DDC, IREB2, THRA, GATA4, BAD, TNFRSF10B, POC1A, JUND, MTM1, NDRG1

Column: Table1.xlsx-PCD_genes-Unnamed_133
Genes (11): PRKCD, PLA2G3, KDM5B, TNFSF12, TIE1, POLD1, RAP1GDS1, CASP9, SPTLC2, UBE2Z, DDIT3

Column: Table1.xlsx-PCD_genes-Unnamed_134
Genes (11): KITLG, TNIK, PPP1CA, SLC30A1, UNC5B, DIABLO, HIPK2, FGF13, GOLGA2, DDR1, VPS41

Column: Table1.xlsx-PCD_genes-Unnamed_135
Genes (11): RGCC, DDX19A, ITGB1, SLC30A4, AKTIP, USE1, XIAP, KDM4A, APAF1, LGALS3, PPP1R10

Column: Table1.xlsx-PCD_genes-Unnamed_136
Genes (11): SRC, PSAP, TAL1, BLM, DDX41, RAB39A, PSEN2, MAPK14, SLC31A1, CFLAR, PRCC

Column: Table1.xlsx-PCD_genes-Unnamed_137
Genes (11): STEAP2, KRIT1, USP10, PRKDC, ACVR1, KIF14, SNAP23, DES, CRIP1, MAPK8, PRKCB

Column: Table1.xlsx-PCD_genes-Unnamed_138
Genes (11): ATG12, PSEN1, A1CF, SNAPIN, AKT2, DHODH, KIFC1, PLA2R1, MARCKSL1, STEAP4, FADD

Column: Table1.xlsx-PCD_genes-Unnamed_139
Genes (11): APOLD1, MARK3, CDCA7, TTC7A, PRKCD, UBE2N, CAPN1, DNAJC6, ATG4A, PSMB5, DMD

Column: Table1.xlsx-PCD_genes-Unnamed_140
Genes (11): PSMB7, RFWD3, CDKN2B, GBA1, PRKCQ, ATP6V1A, MAT2A, ETS1, DMTN, SLC8B1, MCM3AP

Column: Table1.xlsx-PCD_genes-Unnamed_141
Genes (11): NNT, HBEGF, ACADS, CDKN2D, CISD2, PSMD1, MAP3K8, GGA2, DPEP1, IL1RAP, MBTPS2

Column: Table1.xlsx-PCD_genes-Unnamed_142
Genes (11): PSMD2, IRAK1, PAQR4, FBXL2, GGA3, ACO1, ARAF, MCAT, DUSP28, RAB7A, CCNA2

Column: Table1.xlsx-PCD_genes-Unnamed_143
Genes (11): RIPK2, KANK1, DYNAP, TCIRG1, FEZ1, CASP10, BDH2, PSMD8, PCGF2, MCL1, DTL

Column: Table1.xlsx-PCD_genes-Unnamed_144
Genes (11): PITX2, KDM4B, SMAD4, RPA3, GALNT2, PSME3, ETFA, MKI67, TPP1, DYRK3, SLC31A2

Column: Table1.xlsx-PCD_genes-Unnamed_145
Genes (11): TXNRD2, PTEN, MAPT, FBXO31, SRSF7, PRKAR1A, MLXIP, ATP2C1, EAF2, EHD3, GDNF

Column: Table1.xlsx-PCD_genes-Unnamed_146
Genes (11): PTPA, PSAP, PSMD14, MMP1, EBI3, RAB34, MADD, RPS6KA3, MT3, DISC1, MSX1

Column: Table1.xlsx-PCD_genes-Unnamed_147
Genes (11): PTPN11, VPS54, SLC46A1, PGK1, ACYP2, SYF2, MAP4K4, CEBPB, RAC1, MTUS1, EDNRA

Column: Table1.xlsx-PCD_genes-Unnamed_148
Genes (11): AP1M1, SMAD7, AIF1, MAPK4, DHRS3, NAAA, EEF1A2, PIK3R4, PTPN6, ING4, ECI1

Column: Table1.xlsx-PCD_genes-Unnamed_149
Genes (11): BECN2, MTCH2, CAMKK2, RAB11A, PDPK1, ARF1, MYO6, EHMT1, SMURF2, NAMPT, PIM2

Column: Table1.xlsx-PCD_genes-Unnamed_150
Genes (11): PLAGL1, RAB1A, SPHK1, PRXL2C, CFLAR, BCL3, CTSA, SLC39A7, CANX, ELANE, NDUFB7

Column: Table1.xlsx-PCD_genes-Unnamed_151
Genes (11): ALAS2, TRAF2, ELK3, RASA1, SFN, THBS2, SNX27, RAB12, NEU1, CLEC1B, GADD45A

Column: Table1.xlsx-PCD_genes-Unnamed_152
Genes (11): TNFRSF10B, HPX, CPT1A, ATP6V0D2, MDM4, NFE2L2, RB1, EMB, RAB3GAP2, UBA52, ETS2

Column: Table1.xlsx-PCD_genes-Unnamed_153
Genes (11): REV3L, TFR2, RERE, NFKB1, PRMT1, DCLRE1C, ATP6AP1, MEF2D, APAF1, ENTPD1, USP10

Column: Table1.xlsx-PCD_genes-Unnamed_154
Genes (11): IDS, RPS6KB2, RNPC3, RBX1, BCL2L10, ADAM12, ACAA2, NFKBIA, SH3GLB1, DESI1, EPHA2

Column: Table1.xlsx-PCD_genes-Unnamed_155
Genes (11): RPS6KB1, BCL2L11, ISCU, SLC17A9, SATB1, HFE, BNIP3L, NGF, EPHA3, BAG4, ATP6V0A4

Column: Table1.xlsx-PCD_genes-Unnamed_156
Genes (11): NLRP3, MFN2, MCUR1, NFKBIB, EPX, TIGAR, GNPTAB, C1D, SMAD1, RRM2, CDK5RAP3

Column: Table1.xlsx-PCD_genes-Unnamed_157
Genes (11): NPC1, SKP1, NDFIP1, ERAP1, TP53INP1, RUNX1, AP3B1, CLSPN, CRYAB, PRKCH, MTAP

Column: Table1.xlsx-PCD_genes-Unnamed_158
Genes (11): ATP6V0A1, ERCC2, ENDOG, SDC1, PRKCI, CUL4A, UBQLN1, NR5A1, SLC39A14, MYCT1, CTNND1

Column: Table1.xlsx-PCD_genes-Unnamed_159
Genes (11): CUL4B, FADD, NXF1, SDCBP, CXADR, MANBA, NDRG3, UBQLN4, PCCB, ERG, CASP7

Column: Table1.xlsx-PCD_genes-Unnamed_160
Genes (11): EVA1C, TNFRSF10D, CXCL13, CYBRD1, NTHL1, SERTAD2, OASL, ERCC6, IKBKB, USP33, SORL1

Column: Table1.xlsx-PCD_genes-Unnamed_161
Genes (11): PHF8, TRAF6, ERCC8, NUBP1, BMP4, VPS18, EZH2, OSBP, WBP11, SH2B1, CYP19A1

Column: Table1.xlsx-PCD_genes-Unnamed_162
Genes (11): OSTF1, PITPNC1, GM2A, SHC1, ID1, EYA1, EPHA1, F3, PRKCZ, SLC39A8, NEK7

Column: Table1.xlsx-PCD_genes-Unnamed_163
Genes (11): FTHL17, FZR1, GDF11, PAFAH1B1, FABP1, PPBP, KIF13A, SIK1, BMP8A, SREBF1, ARHGDIB

Column: Table1.xlsx-PCD_genes-Unnamed_164
Genes (11): ST8SIA4, PAGR1, FAS, MYO7A, FAF1, HIPK1, HEBP2, HCLS1, SINHCAF, BMPR1A, PPP1R12A

Column: Table1.xlsx-PCD_genes-Unnamed_165
Genes (11): PDE4DIP, ATG4B, MAP3K5, RDX, MAEL, HADH, FASN, LAPTM5, ITGB5, SIRT1, CASP10

Column: Table1.xlsx-PCD_genes-Unnamed_166
Genes (11): SIRT2, VAMP2, FBF1, ETFA, GUK1, MECOM, PDGFB, RHOB, POLB, MAP4K1, PPP3CC

Column: Table1.xlsx-PCD_genes-Unnamed_167
Genes (11): MAPK8IP1, RSRC1, MTA1, PFKFB3, RBBP8, SIRT7, FCER2, HAX1, ABCB7, FYN, ATP6V0A2

Column: Table1.xlsx-PCD_genes-Unnamed_168
Genes (11): MADD, NRP2, SLC40A1, RFC1, CTSO, SLTM, PGF, PPP2CA, IFI16, FCGR2B, SDAD1

Column: Table1.xlsx-PCD_genes-Unnamed_169
Genes (10): RFC1, PHB1, PCSK5, MAPK10, RAC2, SUMF1, SMARCB1, RIF1, FDXR, PPP3R1

Column: Table1.xlsx-PCD_genes-Unnamed_170
Genes (10): SMC2, SLC19A1, MGRN1, FGF1, PIGF, PFN1, SMURF1, HEPH, ACTL6A, ROCK1

Column: Table1.xlsx-PCD_genes-Unnamed_171
Genes (11): POLR2A, CFLAR, TAOK2, FKBP1A, PIK3CA, TDG, SLC19A1, SH3BP4, SOS1, VPS11, IFI6

Column: Table1.xlsx-PCD_genes-Unnamed_172
Genes (11): MCU, VPS4B, TIGAR, TMEM8B, IRF4, FLT1, PITX1, TRAF2, SP1, SPTAN1, PRKD2

Column: Table1.xlsx-PCD_genes-Unnamed_173
Genes (11): RAB1B, SPAG5, GDF5, TNFRSF14, GAA, PLA2G15, YWHAB, CYP21A2, FN1, TGFB3, TRIM28

Column: Table1.xlsx-PCD_genes-Unnamed_174
Genes (11): TNFRSF10A, PLA2G4A, UPF1, TRIM32, GCC2, RAB6A, PIK3R2, SRF, FST, FNDC5, REXO2

Column: Table1.xlsx-PCD_genes-Unnamed_175
Genes (11): PLAU, FOS, RBM3, MAP2K4, SCYL2, MCUB, STAT1, PSMD7, YPEL1, USP47, ATG4D

Column: Table1.xlsx-PCD_genes-Unnamed_176
Genes (10): XPA, PLEKHM1, SERPINB2, STAT5B, CAPNS1, FOSB, AP3B2, MAP2K2, CUTC, RPS6KB2

Column: Table1.xlsx-PCD_genes-Unnamed_177
Genes (11): MPG, ATP2A1, FOXP3, CNOT7, PLIN2, MAPK10, DIRAS1, CASP7, AP3M2, SIAH1, STIL

Column: Table1.xlsx-PCD_genes-Unnamed_178
Genes (11): MAP3K13, MCEE, CNOT8, STK26, SSBP2, AP3S2, FYCO1, TFPI2, LETM2, IKBKB, PLK3

Column: Table1.xlsx-PCD_genes-Unnamed_179
Genes (11): ACADVL, PFN2, PINK1, G6PD, TNFRSF10B, IFI16, PLXNA2, TFDP1, CLN5, ARHGDIB, TPD52

Column: Table1.xlsx-PCD_genes-Unnamed_180
Genes (11): CTNS, BMP8B, IL23R, BLOC1S2, MAP7, PMAIP1, MAP3K4, E2F7, TAB3, GADD45B, TFDP2

Column: Table1.xlsx-PCD_genes-Unnamed_181
Genes (11): CLDN10, CCDC22, ZC3H12A, CLASP2, GATA3, MAP3K9, NAGA, PMP22, CAPN2, TGFB1, RBL2

Column: Table1.xlsx-PCD_genes-Unnamed_182
Genes (11): FLOT1, DDB1, E2F5, GATM, ATP6V0D1, PIK3R2, EPB42, TIMP1, POLD1, GPRASP1, NMU

Column: Table1.xlsx-PCD_genes-Unnamed_183
Genes (11): DST, MAP4K3, TLE3, NNMT, NODAL, ERFE, PPARG, VPS33A, GDF10, EXOC4, POLD3

Column: Table1.xlsx-PCD_genes-Unnamed_184
Genes (10): NCS1, PLCL1, GDF15, PPP2CA, ARTN, PPP1CA, GSK3A, ACP2, ACACB, TP53

Column: Table1.xlsx-PCD_genes-Unnamed_185
Genes (11): PSEN1, BMP7, HCAR2, FGF10, TP63, PSMA1, AP1B1, DFFA, FTMT, SUOX, GJB6

Column: Table1.xlsx-PCD_genes-Unnamed_186
Genes (11): DCTN3, RAD18, IFNA8, GLA, PSME3, MAPK6, PSMA7, HSH2D, TXNRD1, AP1S1, HSF2

Column: Table1.xlsx-PCD_genes-Unnamed_187
Genes (11): TYMS, PSMB8, LTBP4, RPS6KA4, GLYAT, ID2, ID1, PSPH, MICU2, AP3D1, CNOT6

Column: Table1.xlsx-PCD_genes-Unnamed_188
Genes (11): LOX, UBXN11, NCOR2, PSMC3, RAB3GAP1, RPS6KA5, PTGS1, RFC4, AP3M1, GPR84, MYOC

Column: Table1.xlsx-PCD_genes-Unnamed_189
Genes (10): NFYA, PSMD4, PICALM, PTGS2, GSDMD, NDRG1, AP3S1, UNG, CDK2AP1, RFC2

Column: Table1.xlsx-PCD_genes-Unnamed_190
Genes (11): PXN, AP4E1, UQCC1, RPL14, PPP2R3C, GSK3B, MAD2L2, USP32, PYCARD, HOXA7, TPR

Column: Table1.xlsx-PCD_genes-Unnamed_191
Genes (11): RAB40B, CPSF2, CNN1, PRND, ROCK1, USP13, AP4M1, SRPK2, PAK2, MOAP1, GTF2F2

Column: Table1.xlsx-PCD_genes-Unnamed_192
Genes (11): USP9X, TRAF1, CTDSPL, AP4S1, ROCK2, CLN3, RHOT1, GZMA, RAB9A, PHLDA3, RHOBTB1

Column: Table1.xlsx-PCD_genes-Unnamed_193
Genes (11): ATP6V0B, ENDOU, VCAM1, LAMTOR2, SEM1, RHOT2, ACAT2, E2F4, HAT1, MAPKAPK5, RB1

Column: Table1.xlsx-PCD_genes-Unnamed_194
Genes (11): REL, SCO1, ERCC5, PIDD1, HDAC2, IAPP, ATP6V1H, XPO1, ZNF248, CASP2, SPTAN1

Column: Table1.xlsx-PCD_genes-Unnamed_195
Genes (11): CRADD, RELA, HDGFL2, YWHAE, SFXN2, ITPR1, APOM, BLOC1S1, NKX3-1, SUFU, GPD2

Column: Table1.xlsx-PCD_genes-Unnamed_196
Genes (11): PARK7, HNRNPD, GRB2, CLTCL1, GAS7, YWHAQ, SKIL, SFXN3, TFAP2A, RELB, HK1

Column: Table1.xlsx-PCD_genes-Unnamed_197
Genes (10): CTSW, CLTC, HOOK1, SFXN4, SPTLC1, TPM4, ZBTB17, BCL2L2, RHOD, TGFB3

Column: Table1.xlsx-PCD_genes-Unnamed_198
Genes (10): DNASE2B, MAP4, MAPK12, THBS2, BCLAF1, VMP1, RIPK1, SFXN5, IGFBP1, KIF20B

Column: Table1.xlsx-PCD_genes-Unnamed_199
Genes (10): IQGAP1, KPNA2, ADAMTS12, SLC25A28, POLD4, THBS4, NRK, RIT1, LCOR, ENTPD4

Column: Table1.xlsx-PCD_genes-Unnamed_200
Genes (11): SPRY2, LIG4, TUFM, GGA1, RB1CC1, ARFRP1, RNASE1, HMGA2, TNFRSF10A, SLC30A5, TAOK3

Column: Table1.xlsx-PCD_genes-Unnamed_201
Genes (11): RNMT, USP32, LMNB1, INTS13, SLC30A8, CAPN3, GNPTG, NRCAM, SREBF1, AMBRA1, HMGB1

Column: Table1.xlsx-PCD_genes-Unnamed_202
Genes (11): NES, HMOX2, TOP1, SNW1, SLC39A12, LAMB1, RRAD, COL2A1, SLC1A3, MAP3K3, GNS

Column: Table1.xlsx-PCD_genes-Unnamed_203
Genes (11): FLII, LARP1, CASP2, SLC39A13, RRM2, HPD, ACVR2A, SLC22A3, UBE2N, PRKCE, HEXA

Column: Table1.xlsx-PCD_genes-Unnamed_204
Genes (11): CRADD, SLC8A3, CSDE1, HSPA14, PLEKHF1, UVRAG, HGSNAT, RSAD2, PKN1, ITGA4, WDR11

Column: Table1.xlsx-PCD_genes-Unnamed_205
Genes (11): EEF1D, HSPB2, CNOT2, QSOX1, MAP3K14, RTN2, TNFRSF10C, ZNF331, MYC, LAPTM4A, SMDT1

Column: Table1.xlsx-PCD_genes-Unnamed_206
Genes (10): NAB2, S100A1, SNRNP70, CDKN1C, HEATR3, GRB2, HSPD1, MAP4K5, MAN2B1, ST6GALNAC2

Column: Table1.xlsx-PCD_genes-Unnamed_207
Genes (10): TLK2, RBM38, INSR, HTRA2, SAT1, RAB2A, MAP3K10, MFSD8, HOXD9, MAP2K2

Column: Table1.xlsx-PCD_genes-Unnamed_208
Genes (10): RBL2, ZMYM4, MEF2A, SDC2, HYLS1, NAGPA, TRIM8, SERPINB6, RPS6KA6, ATRX

Column: Table1.xlsx-PCD_genes-Unnamed_209
Genes (10): ACTA1, DCTN6, RESF1, ULK2, NFAT5, SERPINE1, NUDT6, ICAM1, FNIP2, PPT2

Column: Table1.xlsx-PCD_genes-Unnamed_210
Genes (10): IGF2, USP9Y, USP1, ZNF638, ACVRL1, IFI44L, CPLX2, CUL5, SERPINH1, LMNB2

Column: Table1.xlsx-PCD_genes-Unnamed_211
Genes (10): SETD2, MTHFS, INSM1, IFITM1, ANKFY1, MAP2K3, NPAS2, CTCF, ZKSCAN3, BMP7

Column: Table1.xlsx-PCD_genes-Unnamed_212
Genes (10): ELF4, MKNK2, SGPL1, DENND3, MEN1, ARID3A, CHP1, RRBP1, CPS1, IFITM3

Column: Table1.xlsx-PCD_genes-Unnamed_213
Genes (10): MAP3K12, IFNG, LMO2, HMGXB4, SIK1, PGM1, F13A1, UBC, PSMD9, ID2

Column: Table1.xlsx-PCD_genes-Unnamed_214
Genes (9): IGF1R, IFT46, CTSG, TICAM2, PROK2, OSTM1, SIM2, MAP2K6, FOXN3
